Paper: PMC7494394
Source: Rummagene, which extracts columns of genes from supplementary tables. Genes are given as human symbols even where the study used another organism, and not in the table's order.

Column: ott-13-9071.nxml--Target_Gene
Caption: of OSCC by regulating cancer-related signaling pathways, such as MAPK, PI3K/Akt/mTOR, Notch signaling pathways (**Table 3**)  CircRNA-Related Signaling Pathways in OSCCKRT14MAST1-ZNF720RMND5A
Genes (10): APC2, ATXN1, BIRC3, GNAS, HNRNPD, LATS2, RAB1A, SIRT1, SLC2A1, STAT3
